Gene lists read by software from the paper's tables and supplementary files (Rummagene). Names were converted to human gene symbols, whatever the organism studied; row order is not kept.

Genes (44): ACSL4, HLA-DMA, GEM, RAB17, CARD6, MAP7D3, CFLAR, AR, APOBEC3F, SYNM, CDC25B, ESR1, MICOS10, TLR7, PLBD1, ABAT, PALD1, TCP11L1, PRXL2C, SERPINH1, ECI1, CAPG, FUT4, TTC7A, PIWIL4, GPNMB, AMZ1, TCN2, FAM174B, C1orf21, CD40, MOB3B, RPS6KA3, CYP2B6, FMNL3, SLC44A4, MTHFD1L, SNAI1, C17orf58, ADPRH, ERBB3, FAAH, PIGM, ZNF620
Column: supp_mdu498_mdu498supp_tables1.docx-0-Table_S1_Genes_included_in_the_poor_metastasis_survival_signature_Online_only; supp_mdu498_mdu498supp_table1.docx-0-Table_S1_Genes_included_in_the_poor_metastasis_survival_signature_Online_only
Caption: Supplementary Data

Genes (42): IGF2BP3, GLRB, SPINK4, ACOT9, CAV2, ARHGAP31, SENP5, ADAMTS1, MIPOL1, TM7SF2, ATP11C, VWA2, SSR1, OSBPL3, DDAH1, BTRC, LZTFL1, NRP2, ANKLE1, FAM204A, KCNJ11, IRF8, TNFRSF10D, KCND3, CACNA1D, SLC39A6, ZNF219, MAP4K4, SUPT3H, OCA2, GFRA1, ANXA3, SYDE2, NOS3, HLA-DOA, GSPT1, DCDC2, FOXA1, PAQR8, C9orf40, CHST8, THSD4
Column: supp_mdu498_mdu498supp_tables1.docx-0-Table_S1_Genes_included_in_the_poor_metastasis_survival_signature_Online_only_2; supp_mdu498_mdu498supp_table1.docx-0-Table_S1_Genes_included_in_the_poor_metastasis_survival_signature_Online_only_2
Caption: Supplementary Data

Genes (42): CIITA, TANK, MAST4, CLCN4, CKLF, PRKAA2, KAT6B, SERPINE2, HTR3A, CCNE1, MTHFD2L, GLS, SEL1L3, HOMER2, C2orf15, TTC6, SLC16A1, PLEKHA6, PLAG1, MARVELD2, PRR15L, TMEM131L, PDZD2, MSL3, MARCHF1, ARL3, FYCO1, TJP3, IGFBP2, GATA3, INSYN2A, LRIG1, PBX1, HIGD1A, MAPT, TMEM171, CD72, APOBEC3D, PLEKHG1, PKIB, RASSF4, HYCC1
Column: supp_mdu498_mdu498supp_tables1.docx-0-Table_S1_Genes_included_in_the_poor_metastasis_survival_signature_Online_only_4
Caption: Supplementary Data

Genes (41): PLAG1, HTR3A, CKLF, MTHFD2L, TMEM171, GATA3, PLEKHG1, TTC6, CD72, PLEKHA6, PDZD2, CIITA, PBX1, HIGD1A, PRKAA2, HOMER2, ARL3, CLCN4, SERPINE2, PRR15L, C2orf15, TANK, SLC16A1, INSYN2A, FYCO1, MARVELD2, LRIG1, MAPT, KAT6B, SEL1L3, CCNE1, TMEM131L, MAST4, RASSF4, HYCC1, APOBEC3D, TJP3, IGFBP2, MSL3, GLS, PKIB
Column: supp_mdu498_mdu498supp_table1.docx-0-Table_S1_Genes_included_in_the_poor_metastasis_survival_signature_Online_only_4
Caption: Supplementary Data

Paper: PMC4269343
